Paper: PMC13711852
Gene lists read by software from the paper's tables and supplementary files (Rummagene). Names were converted to human gene symbols, whatever the organism studied; row order is not kept.

Column: 12929_2026_1295_MOESM1_ESM.pdf-1-Total-STAT3
Genes (6): CCL2, CCR2, CXCL10, CXCR3, DNMT1, SPARC
